Paper: PMC4687880
Gene lists read by software from the paper's tables and supplementary files (Rummagene). Names were converted to human gene symbols, whatever the organism studied; row order is not kept.

Column: JCB_201508072_TableS1.xlsx-Sheet2-Gene_names
Caption: Table S1 (Excel file)
Genes (1036): RBM14, RPS26, RBM34, NOL9, MLLT1, NLE1, INTS1, TUFM, MORC3, NUP210, ASH1L, ALMS1, KPNB1, NOP14, ZNF451, DHRS7B, BCOR, RPL15, RPLP1, HNRNPR, SNW1, TOP1, GKAP1, POLR3B, AFG2B, SUV39H1, CDKN2A, RBMX, SMARCAL1, YEATS4, NOP16, USP5, DHX36, SPC24, DSN1, NUMA1, CUL3, TAF5L, RSL1D1, CENPK, MRPL48, EXOSC3, MTHFD1L, NIN, BRPF1, GATAD2B, ZNF276, POLE, TUBA3E, INO80C, MGA, CUL4A, INTS8, ZCCHC17, GTSE1, DHRS7, FANCA, TMEM33, FBXO28, CENPH, RBM19, DYNC1I2, CEP57, ACD, TIMM50, DLGAP5, CABIN1, CHST2, ESCO1, NOL10, RFC4, HMGXB4, ZWILCH, NUP160, BRIX1, CPAP, DYNC1H1, CHD1L, CCDC86, RPS15A, RCC2, UBN1, ACTR8, TBL2, DDX18, HSPA4L, GTF2E1, CENPC, NUP98, G2E3, IPO5, RUVBL1, ZNF598, RPN2, ANKRD28, ATAD3A, CENPA, NOB1, SIN3A, OGT, OIP5, POLR1A, SUZ12, RAD21, SLC27A4, PLK1, JMJD1C, RPL31, PWWP2A, BACH1, EDC4, GPATCH4, LARS1, RPL11, TAF1D, ANAPC1, RPL18A, RRP9, CAD, RPS3A, CDK11B, SMARCA5, AURKA, NELFA, SPI1, SEH1L, SRP54, CDC23, ZNF292, MRPS5, DYNLL2, DOT1L, FANCB, LARP1, POLR2H, SECISBP2, MTG1, CDCA7L, GPC4, GEMIN4, TRAIP, SENP7, TAF15, DCTN6, MED14, NOL7, AEBP2, PHF2, HASPIN, BUB1B, TFAM, SAP130, MSL3, PPIE, NSD2, MAX, SON, CEP170, VAPB, SUDS3, SRPK1, RIOX2, CWC25, SF3B6, ASH2L, RPL9, PAF1, PCGF1, WDR47, NCAPD2, EXOSC8, MORF4L1, BRPF3, RAB33A, PSMD11, STT3B, TOP3A, MAD1L1, LBR, PSMA4, TAF1A, RAI1, BRCA1, TBC1D31, CRNKL1, TOP2B, TRPS1, CDK2AP1, RPL27A, SMARCA1, TCOF1, MED4, RPL5, REL, VPS35, ORC4, DOCK11, RPLP0, MRPL46, CEP350, PTN, SF3A2, SNRPB2, IMP4, RCN2, ATAD2, ZC3H18, CLK1, PRPF4, SART3, EEF1E1, RPS29, TPX2, RPP40, RAD50, NFRKB, DHX29, DNAJC21, NHP2, POLE3, CDCA8, PPIA, SF3A1, CIT, NR2C1, CPSF2, NUP88, RPS20, SCAPER, NAP1L4, PRDM10, RPL24, MRTO4, KNSTRN, MCPH1, MAFG, BAZ1A, RBM33, UTP14A, MORC2, SSB, NMNAT1, RPL39, SKA3, HMGCR, MSH2, CCDC47, NSD1, POLR2B, KPNA3, NEIL1, CEP43, CENPQ, CDK8, NCAPH2, ANAPC2, GNL2, PCNT, CEP120, TMEM214, DOCK2, EXOSC1, TUBG1, CUL1, SEC13, DDX3X, SNRPB, ANAPC7, CKAP2, TP53, MSL1, CSNK2A2, HNRNPH1, TERF1, PPIB, CAPZA2, RPL36A, DHX57, DNTTIP2, STAG1, TRA2A, RPL37, TADA1, SFPQ, THOC2, PRPS1, SRFBP1, RFC5, LTV1, PPP1R7, IWS1, MBD2, DOCK10, MED1, TDP1, ZBTB21, NFATC3, THOC1, ATF2, UTP3, SNRNP40, AICDA, RPL35A, DHX37, TUBGCP3, SPC25, RPL7L1, SLTM, CKS1B, RNPS1, PPP2R5A, EIF5B, SRBD1, JADE2, CDC7, UTP4, PPP2CA, NCAPG, TCF12, RECQL, MTREX, ENY2, KPNA2, CSNK1A1, NOC2L, MED13, SPOP, KCNAB2, DNAJC13, COPG1, CDCA7, DNAJA4, RARS1, SRPRA, CCDC77, GCN1, POGZ, PHF12, RPL35, KDM5A, SMC3, PLRG1, CENPL, ZW10, NUP133, RPF2, AIMP2, DDX54, XPO1, APTX, PPP6R2, KIF15, BRD3, KMT5A, NPM1, HERC2, ENO2, NPM3, NIFK, RTTN, TRA2B, CFAP20, NPAT, URB2, CTNNBL1, AP2B1, HELLS, RRP8, ADNP2, RPS6, PSMD6, FBXW11, BTAF1, HMGA1, MBIP, KDM2A, H2AX, HNRNPA0, SRP72, ZBTB11, DHX15, CDC42, DPY30, NSUN5, INTS6L, MAK16, CHD9, DDX31, EIF6, COIL, SRSF6, ALYREF, ACAD11, UTP20, NIP7, BCAS2, SPRY1, SYNE1, UBN2, RPL6, MED8, WDR89, PRP4K, MCM4, WDR12, RNF169, RCOR1, DDX27, SEC61B, SSR1, JADE1, MED19, RAE1, AFF3, TUBA8, NKRF, DDX17, SURF6, NOL12, UTP11, POLR1E, MRM1, PPP2R5E, ERCC4, RSBN1L, WDR74, NUP155, TADA3, TMPO, RCC1, LUC7L3, MIS18A, HCFC2, RPL22, HADHB, CTCF, NABP1, CHD5, NSMCE1, RRP12, RBM45, BAZ2A, NAT10, SNRPA1, BCLAF1, TCF20, CSNK2A1, SET, MACROH2A2, UTP23, U2AF1, IMMT, SMARCE1, TRIM41, KPNA4, BRWD1, ZBTB48, ILF2, UTP6, PHF6, EZH2, SCAF4, NOM1, NUP153, CSNK1D, SYNCRIP, PCGF6, CLTC, SKA2, BUB1, AHCTF1, RPA3, RPN1, PPP1CB, RIOK2, KMT2A, EPRS1, RPS28, GTF3A, PAXBP1, ATAD5, PTRH2, PWP2, FANCI, USP44, GATAD2A, EEF2, SRP68, PYCR2, TOP2A, NSMCE2, ZC3H3, UBAP2L, ZNF106, TUBGCP4, MLXIP, NUP43, RPS2, CGAS, BRD2, DCTN1, E2F6, MAD2L1BP, PHF5A, POC1B, MCM2, PSMD2, CAPZB, MPHOSPH10, ETF1, DOCK8, RPL32, BCCIP, SHPRH, MAFK, CCNH, CCDC71, ATXN7, PSMC5, DOK3, INTS4, RRP7A, NUP93, COPB2, HMG20B, WDR43, PRPF39, TRIM33, SRP19, LRWD1, CEP152, CDC16, TMCO1, NUCLEOLIN, LEMD3, RFC1, KRR1, WDR18, RRP1B, USP39, TRAF4, KIF11, DECR1, ZMYND8, MIOS, TIMCC, NVL, HSD17B10, MDN1, DMAP1, MPHOSPH6, RSBN1, ZNF800, EIF3D, DDX46, PSMD3, HSPH1, HNRNPA3, ELL, EEF1D, RACK1, POLR2C, ARHGAP11A, AKAP1, RPS23, SF3B3, UTP18, ZNF592, ECT2, RAN, VIRMA, RFC3, KNL1, ZNF207, ACSL3, EMC2, CPSF3, PGAM5, MTA3, CEP63, PPP2R5D, PRPF6, BPTF, GTF2H3, MYCBP2, NOP56, KTN1, SIN3B, COPG2, DENND3, BRI3BP, TUBB3, WAPL, GTF2H2, SNRPD1, RPLP2, CEP78, DDX1, DIDO1, SNU13, TSLIG3A, DRG1, MYC, TOP1MT, HADHA, PRPF8, RPS13, RPL36, MACROH2A1, LRPPRC, LEO1, XRCC5, PCYT2, GATAD1, GTPBP8, MIS18BP1, BRD1, CSTF1, POLB, PRPF38A, RPL27, MBNL1, BACH2, MSANTD4, DCTN2, RTF1, RFX3, WTAP, RPL12, UCHL5, POLR1B, ZNF644, SNRPF, GTF2H1, INO80, GALNT17, RPL29, RBM26, ACOX3, PCNA, XRN1, KANSL3, HJURP, SGO1, DCTN5, NR2C2, SSBP1, RPL30, NCF1, GTPBP10, INO80D, DNAJC9, GTF2F2, VRK1, TARS3, RPP30, FXR1, KNTC1, MAU2, USP15, EXOSC9, BAZ1B, SP3, MED23, EVL, TRIP4, MLLT10, CDC40, RPL8, MRM3, CCT8, POLR3E, CENPI, YTHDC2, RPL38, RPL23A, CCT3, MANF, TENT4B, TSLIG3B, YEATS2, SDAD1, POP5, CHTOP, CANX, MAP2, STAG2, TADA2B, ZCCHC7, DNAJC10, MED16, JADE3, ZMYM3, PECR, RPS11, ARID2, EIF4G2, EXOSC2, EPC2, RPS16, PWP1, UBP1, ALDH18A1, NOC3L, ERH, WDR37, KANSL2, LARP7, DDX24, POLR1F, RASAL2, AIMP1, MSL2, TFDP1, LARP4, WDR5, SUPT6H, ASTE1, APLF, NELFE, MCRS1, RPP38, RCL1, VDAC3, MTBP, HIRA, NAP1L1, SUPT7L, LIG1, DDX5, ZBTB38, PPIH, LUZP1, CASP8AP2, TPR, GTF3C3, MED12, INTS6, ARID4B, INTS12, POP1, CDC5L, ANLN, USP14, CSK, HNRNPU, PA2G4, ACLY, NEDD1, RPL37A, UBTF, CIP2A, TAF4B, UCKL1, CBX8, PHF14, NSD3, RBM25, KANSL1, ZMYND11, LRRC8D, PHF21A, ERCC6L, MIS12, BRD7, CSE1L, PRPF40A, RBX1, PDCD11, MBTD1, EXOSC10, NUDT16L1, CENPN, CEP76, RPUSD4, NUP37, PSMA7, NMT1, CENPM, ADNP, YTHDC1, DDX28, GAR1, EHMT1, EWSR1, CENPE, RRP15, ZCCHC9, USP22, HSD17B12, THRAP3, EPC1, POLR2E, MBD4, POC1A, LARP4B, CBR4, RBM6, VEZF1, PHF10, ZBTB24, ZNF512, GTF3C1, TBL3, SKA1, SERBP1, SMARCC1, RPL10A, SPATS2, CAPZA1, LRIF1, RIF1, TTF1, NUP107, LYAR, PSMD7, RPS24, USP7, PRDM15, WDR36, DOCK7, DYNLT1, OGG1, APOB, DNAJA2, CAPRIN1, CWC27, CHD7, BCL7A, MTPAP, HNRNPL, POLG2, MTF2, KIF14, BANP, U2SURP, AEN, RYBP, RECQL5, GNL3, DYNC1LI2, CUL4B, NUP85, LIG3, ESF1, RACGAP1, C2CD3, POLR2I, ORC2, PTPN2, CENPW, PHF3, DDX52, SMC6, ACTR6, ACOT8, MTHFD1, POLR3F, TAF7, RPL23, KAT5, SMC4, EMG1, KIF18A, CCAR1, RPL19, TRRAP, UPF1, PABPC4, CSDE1, HEATR1, CHAMP1, WARS1, DNAJA3, FRG1, RPS3, NUP205, CENPT, RBM17, CEP41, CHD2, ZNF518B, MRPS12, TTF2, MRPL55, CNOT1, ARID4A, ASCC2, BICRAL, SPEN, NUCKS1, CEP135, CENPP, FANCD2, GCNA, CENPV, MAGOH, STAU2, NOLC1, TRMT10C, PARP1, ATRX, NCAPD3, BOP1, TRIM24, ORC3, RPL14, DNAJC11, RNPC3, NOL6, C1D, PABPC1, USP31, POC5, AQR, EBNA1BP2, KDM1A, TRIM28, CLASP2, SEC63, POT1, AFF4, DDX23, SF3B1, AP3D1, MTA1, INTS3, INCENP, BUB3, SPTY2D1, NCAPH, RPL21, KLHDC4, ZFX, STN1, RPS21, SMARCD2, MAD2L1, POLR1C, CBX4, ANAPC4, TRAM1, MFAP1, TOPBP1, EXOSC7, ZNF740, LDHB, SMCHD1, PDIA6, ARID1B, ACTL6A, PRDX1, WDR3, PRDM2, MED27, WDR75, PHIP, SLC25A5, LMNB1, LDHA, SRSF3, PHF20, SETDB2, PES1, UHRF1, VDAC2, KMT5B, CBX1, BLM, RAD54B, KARS1, ANP32A, MNAT1, RLF, FCF1, EZH1, CEBPZ, MATR3, PRC1, EXOSC5, CCNT2, RPS10, RPIA, EIF2S2, SACM1L, MSH6, ZZZ3, DHX33, KAT6B, DCTN4, MPHOSPH8, NAA40, FN1, RANGAP1, DDX49, GLUD1, SMARCD1, RPS12, ARPC4, UXS1, USP3, CDK13, ZMYM4, SNRPE, NOP58, CTR9, BIRC5, PPIL4, NSMCE4A, BEND3, BYSL, LRRC8C, BCORL1, TAF9, RPS7, RBM27, SSR3, HMGN1, DDX50, DEAF1, KIF7, XPO5, ZNF518A, CBX3, ZNF362, PHC3, LAS1L, YY1, ATP13A1, RPS25, RPS8, SLX9, ATXN7L1, SMC1A, RPF1, TFB2M
